Source: Rummagene, which extracts columns of genes from supplementary tables. Genes are given as human symbols even where the study used another organism, and not in the table's order.

Genes (10): S100A14, BFSP2, TRPS1, RSAD2, LGALS9, KRT23, SCGB2A2, TRIM22, GOLM1, ADAMTS4
Column: oncotarget-06-28084-s003.xlsx-Feuil1-GeneName
Caption: 53 mRNAs and decrease in ten others (Fig. 8A, panel a; Tables S1 and **S2**)

Genes (82): CFH, MGAT3, PSMB10, RBP1, TRPS1, DKK1, IL24, FSCN1, AREG, ADARB1, IFNL2, ETV7, MSI2, PEG10, KITLG, DACH1, IFIT3, SULF1, S1PR3, EDN1, LGR4, GJA1, TLR3, NRCAM, UNC5B, CAPN6, SERPINA5, RCAN1, TSPAN3, USP18, ARID5B, TSPAN5, TYRP1, ADA, KRT17, SPARC, DAB2, CFB, TGFB3, PDZK1, IL15, S100P, BCL2, DAPP1, ARL6IP5, BTG2, S100A8, SP6, ERAP1, ISG15, ATF3, TFF3, IFNL3, CCL5, ID1, RGS16, ITGA6, ANXA1, HPGD, DEGS1, MYC, CTSD, PLSCR1, UBE2L6, MSMB, CCN1, LAMP3, CASP1, AKAP12, CYP2J2, CLCA2, B2M, FOXF1, PLAAT4, IFNL1, IFNB1, WNT11, RASGRP1, CYP1A1, IL20, GBP1, BATF
Column: oncotarget-06-28084-s006.xlsx-proliferation_EMLC_FC_txt-Gene_Symbol
Caption: (Table S4) and 79 proliferation genes (only ten in TRPS1-silenced cells p < 0.00001) (**Table S5**)

Genes (15): CCN1, MYC, DKK1, BTG2, TFF3, BCL2, ATF3, MAP2, MYB, WNT11, RASGRP1, NRCAM, HOXB6, MECOM, ACVR2B
Column: oncotarget-06-28084-s007.xlsx-transformation_EMLC_FC_txt-Gene_Symbol
Caption: 15 transformation genes (p < 0.00001), whereas TRPS1 silencing affected only three transformation genes (**Table S6**)

Genes (28): GJA1, SERPINA5, ID1, ANXA1, CRYAB, ATF3, KITLG, KRT8, MECOM, CCN1, MYB, DTL, SPARC, ADARB1, MX2, IFNB1, IL24, EDN1, MYC, PROS1, AREG, SULF1, EGFL6, HPGD, BCL2, BTG2, TGFB3, SLC5A8
Column: oncotarget-06-28084-s005.xlsx-Feuil1-Gene_Symbol
Caption: 26 cell cycle genes compared to TRPS1 silencing alone (five genes) (p < 0.00001) (**Table S4**)

Genes (46): CRYAB, HSD17B11, PLAU, CFHR3, GPRC5B, PPP1R3B, SYTL2, RASGRP1, HOPX, RHOBTB1, KITLG, LIN7A, CDH10, STOX1, EGFL6, CXXC4, C1QTNF6, CRPPA, BATF, BCHE, RESF1, ODAM, PRSS23, CFH, RNF43, RBP1, MECOM, GULP1, STX19, RHOBTB3, FLRT3, IL24, KRT222, PKP2, MSMB, CASP10, CLCA2, IL20, FAM107B, ITM2A, PEG10, CRISP2, CDH18, SLC1A3, CFAP70, MAOA
Column: oncotarget-06-28084-s002.xlsx-table_P23_txt-GeneName
Caption: (2-fold) increase in 53 mRNAs and decrease in ten others (Fig. 8A, panel a; **Tables S1**)

Paper: PMC4695046
